Paper: PMC11743554
Source: Rummagene, which extracts columns of genes from supplementary tables. Genes are given as human symbols even where the study used another organism, and not in the table's order.

Column: Datasheet1.csv--gene
Genes (1112): IVNS1ABP SSH2 DMD ASPN NDRG1 CLIC4 SKIL TNFSF13B BHLHE40 RGCC RSU1 NHSL2 MUSK PDE3B LARS1 NOX4 VIM MAGED1 ANOS1 RUNX2 GATAD2A KLF13 ITGB3BP GPR137C MCU SLIT3 NBEA FMO1 TTC8 ST6GALNAC3 PRKCI TSC22D3 CRPPA MFGE8 RHEB RANBP17 ANO1 ENOX2 PIAS1 PURG NPIPB4 C1S AKAP12 RGMA RND3 NPAS3 COL6A2 MT-ND1 TSPYL2 SRRM2 ARMCX4 PDGFRB SEMA6A UBE2B PRKAG2 MT-ND4 COL4A1 EZR NPPA JAM3 CRIM1 ZSCAN31 REV3L GNB4 CFI ARHGAP21 ATP6V0A1 PTGIR AVIL BMP6 FBLN7 SPATA6 TMEM108 ADIPOR2 ACTN1 MFAP5 TMEM144 RHOBTB1 AFF3 PRKG1 ADGRE5 PRKAR2A ITPR1 FGFR1 CHD1 YWHAG FKBP10 BMP5 PDE3A DOCK6 PPP2R3A WDR27 MAP3K14 PHF20 NTM SLC38A2 UBR5 MAP2K3 RNF180 SCLT1 ARSJ TMEM71 ZFAND5 APIP GLI3 CRYAB MT-CO1 PTPRT GPX3 NLGN1 ITM2B PLCB4 RGPD8 GABPB2 MT-CYB GPR180 CSNK1A1 PRMT2 ACADVL RAB1A TET1 WDR45B FSTL3 ZNF429 PDE1A MXRA5 CALD1 JDP2 ARHGEF28 SLC16A7 TANC2 LRP6 RFX3 NR4A3 FRY MAML2 SIK2 ICA1L SYTL4 RNF121 TENM4 B4GALT1 PLAC9 SLC2A10 CARMIL1 RAB8B PDE4D PPARG EZH1 PGK1 ELL TNXB ZNF37A CNOT2 MAST4 ITSN2 TACC1 NADK MYADM XYLT1 ABCA6 ALDOA PER2 ERG INSIG2 KIRREL3 PSMA1 DIAPH1 QTMAN LIPA PTGIS DEPP1 USP15 PTPN13 EDNRA ATP1B3 TENM1 RPLP1 SMARCA2 MPRIP SLC25A4 NCK2 LAMB1 SHROOM3 TRIB2 NEXN ARHGAP28 CCN4 DAP ZFHX3 USP54 ITGA11 TUBB6 ITGBL1 TMEM87B SH3BGRL TNC SVEP1 SH3RF3 IL33 CNNM2 BICD1 FAM151B ZNF292 MXRA7 CYP4B1 APLP2 ILF3 ACTA1 ZNF208 MTUS1 R3HDM1 IGF1 YWHAQ FNDC1 JUNB TWIST1 CD55 SUN1 ZFP36 ROR2 DAB2IP MCL1 ARFIP1 ZFP36L1 CCN2 EFCC1 NFATC2 INTS6 MLIP MT-ND5 SLC25A13 SGCD FGF14 IL6R MSN CHST7 ELF1 FCHSD2 PTPRG FTH1 TOP1 SLC44A5 GUCY1A1 RFX2 RNF144A OPHN1 JAK1 TBC1D12 FAM20A CTIF NR4A2 TNNT2 SGCE ETV6 TC2N HIF3A EPHA5 STON2 PID1 KIRREL1 ADAMTS5 ENAH RPS6KA3 ZNF98 TGFB3 METTL15 GSN RSRP1 GFPT2 PPTC7 MOXD1 PAWR MID1 MAP3K7CL UBE2E2 IP6K2 SRSF10 SPTAN1 TBC1D8B TTC39C CAST LZTS1 GABARAPL1 HAS2 COL6A6 RBMS1 PLXNA2 LITAF TLL2 HIVEP1 ITPKC AXL BAZ1A ITGA1 COL8A1 BGN S100A6 EVA1C ABCA5 UTRN SESN3 PRSS23 EDNRB SF1 FAM110B PPM1B TPM1 HBP1 ADAM12 STXBP5 EPS8 SEMA6D ELOVL5 TMEM132C PCF11 BTG3 ANTXR2 COL4A3 DAAM2 ESYT2 MYL9 SH3YL1 FBXO42 MEDAG ADGRL3 CLIP2 GPR135 ADGRA2 KIAA0040 BANP NFATC1 ATXN1 FBXL13 USP53 VIT LTBP4 CACNA1C CD9 ABLIM1 ADGRA3 CTNNA1 DDX21 COL24A1 DENND4C PRAG1 IL16 TNNC1 CDK17 PSME4 AFDN EGFR CCDC39 MIDN AFF1 CDK14 CEP112 NFKBIZ PCGF5 ARIH1 YBX3 KLHL22 CCNL2 COA1 MAPK10 DOCK4 OGN MBNL3 AFF4 CABLES1 EYA2 YWHAZ CLHC1 SMG6 MT2A INPP4B PTPN14 IQGAP1 MGST1 GLIS3 SAMHD1 BRAF CFAP44 FOXP1 OLFML2B PACS1 SEMA5A KREMEN1 TTN SNED1 PDIA5 PHLDB1 MT-CO3 AOX1 THBS1 FRMD6 RBMS3 SLC16A2 UST TRAF5 PTPN9 MCEE HGF PPP6R3 MTCH1 MYO1E LOXL1 NOTCH3 NCOR2 TMEM65 CAMK2D NAMPT JADE1 ZBTB7C EDIL3 SIK3 BTAF1 TRANK1 INSR SREBF1 ZNF532 ARID5B STAM2 MAPRE2 RPL13 NNMT WDFY2 FNDC3B PARVA CKM PTGDS SSH1 CATSPERE CTTNBP2 SPRED2 CCNL1 SPSB4 KIAA0232 ANKH SUSD1 PEAK1 DDX24 ENOX1 DNM3 RAP1A ADAMTS12 MAP4 FMNL2 PTEN KCNE4 INPP4A PHACTR1 SLX4IP KALRN TRPS1 VPS26A NPPB SMG1 ETF1 ST3GAL1 RUNX1T1 PFKL GAPDH FKBP5 HIVEP2 FAT1 ABHD2 PRKX APBB2 SHTN1 PIP5K1C FNBP1L CFH HECW2 ABR DUSP1 COL1A2 CCN1 TENM3 CSRNP1 SLCO2B1 NOVA1 PRRX1 GPR176 NR2F2 SLC25A24 MANBA TBC1D19 ACTC1 ARAP2 ME3 THY1 TGFBR3 COL1A1 PLEKHA6 S100A1 MAML3 DENND1A FIGN PALLD FRMD4A HSPB1 NEGR1 ITSN1 RGS17 STAMBPL1 SUPT3H SKI TRIM24 CNTLN UBA2 BTG2 KLF4 GSPT1 GRB10 MEOX2 NR4A1 UBE2K ENPEP RTN4 CYSTM1 PARM1 FARP1 PLEKHG2 SEMA3A ZNF618 ATP1A1 RETREG1 PRICKLE1 PDE4B SPON1 LMO7 GNA14 ELL2 HNMT GAS7 ZFP36L2 RALGAPA1 GAB1 PLXDC2 CAB39L CFD ADAMTS3 CST3 GLIS1 IGFBP4 LURAP1L ALDH1L2 DGKI TIAL1 STXBP6 MBP GLCE ZC4H2 LAMA4 IL4R SH3PXD2B COL12A1 DLC1 NPAS2 ATL2 CSGALNACT1 EXT1 DAPK1 DOCK8 BCAR3 CACNB4 ADCY1 NAV3 MBNL1 LMNA FN1 UACA TTC3 PML GBE1 HLA-B ACSL1 FAM13A HIPK3 NFE2L2 FAM107B PMP22 RNF150 EBF2 FGD4 HSPB7 ZNF586 SERTAD4 KLHL13 NRG3 ST3GAL2 SPRED1 COL15A1 KCNMB4 MAP4K4 SORBS1 ARHGAP18 PLPP1 KIAA1755 STOM DIPK2A CBLB ARHGAP15 IFI44L DGKB CADM1 APOD TIMP3 IL1R1 TPM2 STAT3 PLPP3 PDE8B GALK2 GLUL PER1 EPB41L2 SLC25A33 RYR3 SYNPO AKAP13 MT-ATP6 CLMP DENND4A INVS PDZRN3 SEC24D FOXO1 MMP2 HYCC1 L3HYPDH KDM6B GARNL3 FOXN3 TFPI NUP153 EVL PCSK6 LDLR NAV1 TIA1 ERBB4 OSBPL10 ZNF704 TACC2 COL14A1 PDK4 FLT1 RNF152 MYO10 DDAH1 RAI14 RGS4 NUAK1 GLUD1 TGFBR2 ABCA10 CCDC122 LDB2 ECHDC2 ST8SIA1 PRDM6 TBCK MB CATSPERB ELMO1 TNFAIP6 ARHGAP26 TMED3 ZFPM2 ZNF331 RHOBTB3 MRTFA GPC6 JUN RAB21 ZBTB16 ST6GAL2 MICAL2 MAN1A1 HAPLN1 ZMIZ1 NRK CRY1 SYNJ2 RBFOX1 NFIB COL4A2 ELF2 TENT5A KIF13B TMEM45A PIK3R1 CFLAR NPIPA1 KDM7A NUP98 TBC1D2B FABP3 RGN NFKBIA PDE5A LRRC17 PPP1R12C NAB1 DLG1 CLMN KTN1 ENC1 ZCWPW2 LIN7A NDST1 SLC2A3 RAB11FIP3 SRGAP1 TRPM3 RASGEF1B SESTD1 DLG2 BICC1 STXBP1 SPAG16 DCN NID2 CDK6 UAP1 CEP57L1 THBS2 ABL1 SPARCL1 C1R MTSS1 LAMA2 SOX5 IGFBP7 SYTL2 SYNE3 CNKSR2 YAP1 ZSWIM6 GLS SLC16A12 PDZD2 CPE PRTFDC1 HTRA3 AGO2 P3H2 CHSY3 RYBP SH3BP5 ITPR3 APP FANCC MT-CO2 FOSL2 PLXND1 ECM2 SARAF ZNF69 PLD1 LONRF3 SOCS5 DAAM1 AVEN MAMDC2 TIPARP CDH13 ECE1 LENG8 MYL3 IER2 RASGRF2 MSRB3 ITIH5 ZNF680 KLF9 CNKSR3 GNB1 PSD3 NRP1 PIEZO2 DCLK2 TPCN1 HSP90AB1 ABTB2 MGAT5 STARD13 PLXNA4 GNAQ DOCK10 CDK8 GXYLT2 CD99 ASCC3 IL34 SAT1 NSF COL27A1 SMCHD1 STAU2 ZNF708 CXCL12 PBX1 LONRF1 LOXL2 NT5DC1 XPR1 PLCB1 DOCK5 C1orf21 ANK2 SAMD5 DES ITGA9 DENND2B EFEMP1 TCF4 SERPINE2 FAM114A1 COG6 PDE1C PAMR1 C3 ANKRD1 REL SERPING1 VPS37B AIG1 RFX7 TMPO ASAP1 PHACTR2 TUBB NMD3 KIAA1217 RPS6KA5 KCTD8 IL1RAPL1 RNF19A HLA-DMA USP36 ADAMTS1 SERPINF1 ZNF608 PLCL1 BCAT1 TRAPPC12 LSAMP GARRE1 BCKDHB CREM CAP2 FOSB BCL2 LARP6 ART4 AKT3 SERINC5 SMYD3 SACS HSPG2 ARHGEF9 NBAS SCARA5 ANKRD50 PTPRJ AEBP2 PDLIM1 YBX1 SON ERCC1 ABCA8 TXNIP ITGA5 ARPC2 RUNX1 CEP170 GORAB PBX3 SLC40A1 TXLNG NEK6 WTAP LPP ADAMTSL1 PXDNL ERLEC1 PTN ANXA5 ARHGAP42 PALM2AKAP2 COL4A5 COL5A1 DYNC1I1 MRC2 ANKS1B SLC2A13 TGFB2 NPIPB5 PAG1 STK24 COX5B FBLN2 FOXO3 NAV2 ADGRD1 ZBTB21 CCND3 EGR1 RNF115 ACSM3 AHCYL1 SPARC PDS5A CNTRL RCAN2 ANXA1 ACTA2 IL6ST PI16 NINJ2 TCAP STK40 SCN7A MECP2 YEATS2 COLEC12 NES IGFBP3 SDCBP CNOT12 MEF2A PDSS2 KLF3 DMTF1 PCOLCE TIAM1 NREP MYO1D PRKD1 DCBLD2 CDH19 DOCK9 MMP16 MAGI1 ADAM17 PITPNC1 IRAK3 FBXW8 SDK1 ZNFX1 TEAD1 HS2ST1 ESR1 MBNL2 CYP7B1 ELAPOR2 GMDS AGFG1 NEDD9 COL21A1 ARMC9 FBLN5 PRKACB TRIM73 UBE2E3 OGFRL1 EFNA5 LONRF2 BACH1 ARHGAP10 MYH10 STK38 PRELP ADAMTS14 GATA6 MRTFB CCDC102B STK39 ZEB2 PCOLCE2 NPIPB3 SRSF5 FLRT2 LAMC1 LMCD1 TSC22D1 CSRNP3 LYPLAL1 CDH11 COL3A1 FOS PLOD2 PITPNM2 TBL1XR1 ECM1 SMAD3 RHOQ EPHA3 CD34 CEBPD SETBP1 UNC5B TSPAN5 ABLIM3 EMP1 CREB5 WASF2 MDFIC RIMKLB TMOD1 COL6A3 CCDC7 TAGLN2 GUCY1B1 APTX RGS5 UNC5C PTBP3 CENPP ABHD5 PLA2R1 MOB3B TFDP2 COL5A2 MYH7 CAMKMT NRXN3 KIF1B ALDH1A3 ATP8A1 PDIA3 COL4A4 CSRP3 ECPAS ADAMTS2 ANKRD44 INPP1 MT-ND3 MT-ND4L PTPN12 TJP2 ZNF248 FAP ARGLU1 SLC4A7 SPAG9 DDX3Y TANC1 SLC19A2 ADGRF5 ANTXR1 HEPH CELF2 BMPER COL6A1 SPSB1 EVA1A CCDC80 SVIL TCAF2 POSTN FAM168A CAPN7 SLC39A10 SLIT2 GUCY1A2 BLTP3B DPT JOSD1 PRRC1 JAG1 LRMDA ALDH18A1 MCUB TNFAIP2 NUMBL VIPR2 EML4 CRY2 MT-ND2 CYSLTR2 EFHD1 NHS MEF2D HMCN1 MYCBP2 CRISPLD2 SPATS2L MPDZ SASH1 RNF149 SPECC1 MSI2 ADAM33 LPAR6 IQSEC1 FBLIM1 ANGPT1 ANKRD6 ZNF827 VCAN APBA1 WLS MBD5 DOK6 ARHGEF17 PLA2G5 BNC2 LPCAT2

Column: Table2.xlsx-Sheet1-Unnamed_0
Genes (10): PCSK6 TGFBR3 FKBP5 CRYAB PCOLCE2 CRISPLD2 LMCD1 CDH19 COL1A2 EDNRA
